Paper: PMC7878818
Source: Rummagene, which extracts columns of genes from supplementary tables. Genes are given as human symbols even where the study used another organism, and not in the table's order.

Column: 41467_2021_21236_MOESM3_ESM.xlsx-Supplementary_Figure_5-Supplementary_Figure_5c; 41467_2021_21236_MOESM3_ESM.xlsx-Supplementary_Figure_5-Unnamed_6
Genes (5): SPIN1, SPIN2A, SPIN2B, SPIN3, SPIN4
